Paper: PMC2132729
Source: Rummagene, which extracts columns of genes from supplementary tables. Genes are given as human symbols even where the study used another organism, and not in the table's order.

Column: 32893.nxml--Treatment
Caption: detected with 10 nM LPA, and the maximal response occurred with 100 nM (Table **I**)  Induction of Glu MTs in Serum-starved NIH-3T3 Fibroblasts by LPA and Related LipidsCSLPAPALPCLPGLPELPILPSOAGPAFLPAFCS + PLB*LPA + PLB*
Genes (7): APOE SLC7A7 PCSK7 CS LPA PCLAF IRF6
